Source: Rummagene, which extracts columns of genes from supplementary tables. Genes are given as human symbols even where the study used another organism, and not in the table's order.

Genes (668): ABCE1, ACACA, ACTL6A, ADGRG1, AEN, AHCY, ALG3, ALG8, ALKBH2, ANAPC1, ANKRD22, ANLN, ANXA3, AP3M2, APEX1, APRT, ARID3A, ASB9, ASCL2, ASF1B, ASPM, ATAD2, ATIC, AUNIP, AURKA, AURKB, AXIN2, AZGP1, BACE2, BCCIP, BCL2L12, BHLHE40, BLM, BOD1, BOLA3, BOP1, BORA, BRCA1, BRIX1, BUB1, BUB1B, BYSL, BZW2, C1QBP, C2CD4B, C4BPB, CA9, CAD, CBX2, CBX4, CCDC34, CCL20, CCNA2, CCNB1, CCNB1IP1, CCNB2, CCND1, CCNF, CCNO, CCT2, CCT6A, CCT8, CD46, CD55, CDC20, CDC25A, CDC25B, CDC45, CDC7, CDCA3, CDCA4, CDCA5, CDCA7, CDCA8, CDH3, CDK1, CDK2, CDK4, CDK5RAP1, CDKN3, CDT1, CEBPB, CEL, CELSR3, CEMIP, CENPA, CENPE, CENPF, CENPK, CENPM, CENPN, CENPW, CEP55, CFAP263, CFB, CHAF1B, CHD7, CHEK1, CHPF, CHTF18, CIT, CKAP2, CKAP2L, CKAP5, CKMT2, CKS1B, CKS2, CLCC1, CLDN1, CLDN2, CLEC2D, CLNS1A, CMSS1, CMTM8, CNPY2, COL11A1, COL12A1, COL1A1, COL7A1, COL8A1, COMP, COMT, CPNE1, CRLS1, CSE1L, CST1, CSTF3, CTHRC1, CTPS1, CTSV, CXCL1, CXCL10, CXCL2, CXCL8, DACH1, DARS2, DCAF13, DCUN1D5, DDIAS, DDIT4, DDX10, DDX18, DDX21, DDX55, DEFA5, DEFA6, DEPDC1, DHCR7, DIO2, DKC1, DLGAP5, DNAJA3, DNAJC9, DNMT1, DNTTIP1, DPCD, DPEP1, DPH2, DPM1, DSCC1, DTL, DTYMK, DUOXA2, DUSP4, E2F5, E2F7, EARS2, EBNA1BP2, EBPL, ECE2, EEF1B2, EEF1E1, EIF3B, EIF3M, ELOC, ENC1, ENOPH1, ENTR1, EPHB2, EPHB3, EPHX4, ERO1A, ESM1, ETV4, EVA1A, EVPL, EXO1, EXOSC2, EXOSC3, EXOSC5, EXOSC8, EZH2, F12, FABP6, FAM241B, FANCD2, FANCI, FAP, FASN, FASTKD4, FBL, FBXO5, FERMT1, FGFR4, FGFRL1, FGGY, FIRRM, FOXA2, FOXM1, FOXQ1, FTSJ1, FUT4, GART, GDF15, GDPD5, GEMIN6, GGCT, GGH, GINS2, GJB3, GLO1, GMDS, GMNN, GMPS, GNG4, GNL3, GNPNAT1, GPT2, GPX2, GRAMD1A, GRINA, GRM8, GRPEL1, GRPEL2, GSTO2, GSTP1, GTF2F2, GTF2IRD1, GTF3A, GTPBP3, GTPBP4, H2AZ1, HACD3, HDAC2, HDHD5, HEATR1, HES6, HGH1, HILPDA, HJURP, HMBS, HMGB2, HMGB3, HMMR, HOXB8, HPRT1, HROB, HSP90AA1, HSP90AB1, HSPA9, HSPD1, HSPE1, HSPH1, IARS1, ICA1, IFITM1, IFITM3, IFRD2, IL11, IL17RB, IL1B, IL1RN, IL24, IMPDH1, IMPDH2, IPO4, IQGAP3, IRAK1, IRX2, ITGA2, JADE3, JAG2, JPH1, KCNN4, KCTD14, KDELR3, KDM1A, KIF11, KIF14, KIF15, KIF20A, KIF20B, KIF23, KIF2C, KIF4A, KLHL35, KLK11, KLK6, KNTC1, KPNA2, KRT17, KRT6B, KRT80, KRTCAP3, LAGE3, LAPTM4B, LCN2, LDHB, LEMD1, LIN9, LIPG, LMNB2, LRATD2, LRP8, LSM5, LTV1, LY6G6D, LYAR, MAD2L1, MARCKSL1, MARS2, MCM10, MCM2, MCM3, MCM4, MCM7, MELK, MET, METTL1, METTL26, METTL5, MID1IP1, MIF, MIPEP, MIX23, MLXIPL, MMP1, MMP10, MMP11, MMP12, MMP3, MMP7, MND1, MORC4, MORF4L2, MRGBP, MRPL17, MRPL3, MRPL36, MRPL45, MRPL50, MRPS12, MRPS17, MRPS30, MRPS35, MSH6, MSX1, MTERF3, MTFR1, MTHFD1, MTHFD1L, MTHFD2, MYC, MYEOV, NAP1L1, NARS2, NAT10, NCAPD2, NCAPD3, NCAPG, NCOA7, NDC80, NDUFAF2, NEBL, NELFCD, NFE2L3, NFXL1, NHP2, NIFK, NIP7, NIPSNAP1, NIT2, NKD2, NKRF, NME1, NME2, NMU, NOB1, NOC3L, NOL8, NOLC1, NOP16, NOP2, NOP56, NOP58, NSDHL, NT5DC2, NUDT1, NUDT5, NUF2, NUP107, NUP155, NUP160, NUP205, NUP37, NUP62CL, NUP93, NUSAP1, NXT1, ODC1, OIP5, OLFM4, OLR1, OSTC, PA2G4, PABPC1, PAFAH1B3, PAICS, PAK1IP1, PAM16, PAQR4, PARPBP, PBK, PCBD1, PCID2, PCLAF, PCNA, PDCD11, PDCD2L, PDCD5, PDPN, PDRG1, PFKFB4, PHLDA1, PIMREG, PKMYT1, PLAGL2, PLAU, PLEK2, PLEKHS1, PLK4, PNO1, PNPO, PODXL2, POLB, POLD2, POLE2, POLE3, POLQ, POLR1C, POLR2D, POP5, PPA1, PPAT, PPIAL4A, PPIH, PPRC1, PRC1, PRDX4, PRDX5, PRICKLE4, PRKDC, PRPF4, PSAT1, PSMA7, PSMD14, PSMG1, PSRC1, PTDSS1, PTRH1, PTRH2, PTTG1, PUM3, PUS1, PUS7, PYCR1, QSOX2, RAB15, RAC1, RAD51AP1, RAD54B, RAD54L, RAE1, RANBP1, RANGAP1, RCC2, RCN2, RECQL4, REEP6, REG1A, REG1B, REG4, RFC3, RFC4, RFC5, RFWD3, RGS16, RHBDF2, RIPK2, RMI2, RNASEH2A, RNF43, RPA3, RPF2, RPIA, RPL23A, RPL29, RPL34, RPL6, RPL7, RPLP0, RPP40, RPS15, RPS17, RPS21, RPS7, RRM1, RRP12, RRP15, RRP9, RRS1, RTKN, RUVBL1, RUVBL2, S100A11, S100P, SACK1D, SALL4, SAPCD2, SBK1, SCD, SCML1, SERPINB5, SF3B3, SH3BP4, SHMT2, SINHCAF, SKA3, SKP2, SLC11A2, SLC12A2, SLC12A8, SLC16A10, SLC1A5, SLC25A15, SLC25A22, SLC29A2, SLC35B2, SLC35D3, SLC38A5, SLC39A10, SLC5A6, SLC6A14, SLC7A1, SLC7A5, SLCO4A1, SMARCC1, SMC4, SMYD2, SMYD3, SNRPB, SNRPD2, SNRPF, SNTB1, SOD2, SOX4, SOX9, SPAG5, SPC25, SPDL1, SPIN4, SPINK1, SPINK4, SPP1, SQLE, SRM, SRPK1, SRPRB, SRPX2, SSB, SSBP1, STC1, STC2, STIL, STMN1, STX16, STX1A, SULF1, SULT2B1, SUV39H1, SYBU, TACC3, TARBP1, TATDN1, TBC1D16, TCFL5, TCN1, TEAD4, TEDC2, TESC, TEX30, TFAM, TFB2M, TFDP1, TGDS, TGFBI, TGIF1, TGIF2, THBS2, THEM6, TIMELESS, TIMM10, TIMM8A, TIMP1, TK1, TKT, TLCD3A, TMEM123, TMEM147, TMEM158, TMEM63A, TMEM97, TMPRSS3, TNFRSF12A, TOMM20, TOMM34, TOMM40, TOP1MT, TOP2A, TPX2, TRAP1, TRIB3, TRIM28, TRIP13, TRMT112, TROAP, TSFM, TTC27, TTF2, TTK, TTYH3, TUBB3, TYMS, UBD, UBE2T, UCHL3, UHRF1, UNG, UTP14A, UTP4, VARS1, VRK1, VSNL1, WDR12, WDR4, WDR72, WDR74, WDR90, XPO4, XPO5, YARS2, ZC3H8, ZDHHC9, ZIC2, ZMYND19, ZNF239, ZNF593, ZWINT
Column: 41598_2021_92720_MOESM2_ESM.xlsx-Sheet1-Unnamed_3
Caption: The workflow of our research is presented in Fig. **1**  Lists of up and down-regulated genes from GSE74602, GSE110223 and GSE110224, common upregulatedDEGs, high connectivity degree genes and hub genes as well as the obtained DEGs from merged 3 series by MINTmethod

Genes (995): A1CF, A2M, ABCA5, ABCA6, ABCA8, ABCA9, ABCB1, ABCG2, ABHD3, ABI3BP, ACAA1, ACAA2, ACACB, ACADS, ACAP1, ACKR1, ACKR2, ACO2, ACOT11, ACOX1, ACP5, ACSF2, ACTA2, ACTG2, ACVRL1, ADA2, ADAM28, ADAMDEC1, ADAMTS1, ADAMTS8, ADAMTSL3, ADCY9, ADGRG7, ADGRL3, ADH1A, ADH1B, ADH1C, ADHFE1, ADIRF, ADORA3, ADTRP, AFF3, AGR3, AGTR1, AHCYL2, AHNAK, AIF1, AK1, AKAP13, AKAP19, AKR1B10, AKR1C3, ALDH1A1, ALKAL2, ALPI, AMPD1, ANGPTL1, ANK2, ANK3, ANKDD1A, ANKRD35, ANKS1B, ANPEP, ANTXR2, AOC1, AOC3, AP1S2, APOBEC3B, APOBR, APOD, APOE, APPL2, AQP11, AQP8, ARHGAP10, ARHGAP15, ARHGAP44, ARHGAP9, ARHGEF37, ARHGEF6, ARL14, ARMCX1, ARRDC4, ASAP3, ATP1A2, ATP1B3, ATP2A3, ATP2B4, ATP6V0D1, ATP8A1, ATP8B2, ATP8B4, AXL, B3GALT4, B3GALT5, B3GNT8, BCAR3, BCAS1, BCHE, BCL2, BEST2, BEST4, BHLHE41, BLK, BMP2, BMP5, BNC2, BOC, BTK, BTNL3, C1QA, C1QB, C1QC, C1orf115, C1orf21, C3orf70, C7, C8G, CA1, CA12, CA2, CA4, CA7, CACFD1, CACNA1H, CALB2, CALD1, CALY, CAMK1G, CAMK2N1, CAP2, CAPN13, CAPN2, CAPN5, CAPN9, CASP5, CASP7, CASQ2, CASZ1, CAV1, CAVIN1, CAVIN2, CBFA2T3, CBLN2, CBX6, CBX7, CCDC136, CCDC68, CCDC69, CCDC9B, CCL13, CCL19, CCL21, CCL23, CCL8, CCR7, CD14, CD160, CD163L1, CD177, CD19, CD1D, CD2, CD209, CD247, CD27, CD36, CD37, CD48, CD6, CD7, CD79A, CD79B, CD8A, CD96, CDA, CDC14A, CDH19, CDHR2, CDHR5, CDK12, CDKN1A, CDKN2B, CEACAM1, CEACAM7, CELF2, CES2, CFD, CFH, CGN, CHGA, CHGB, CHODL, CHP1, CHP2, CHST15, CIDEB, CILP, CIPC, CITED2, CKB, CLCA1, CLCA4, CLCN2, CLCNKA, CLDN23, CLDN5, CLDN7, CLDN8, CLEC3B, CLIC5, CLIP3, CLMP, CLRN3, CMBL, CNGA1, CNN1, CNNM4, CNR1, CNRIP1, CNST, CNTFR, COL17A1, COL21A1, COL4A5, COL6A2, COLEC12, CORO1A, COX7A1, COXFA4L3, CP, CPEB3, CPED1, CPNE8, CPQ, CPXM2, CR2, CRAT, CREB3L3, CRYAB, CSF1R, CSPG4, CSRP1, CTSE, CTSG, CTSO, CWH43, CXCL12, CXCL13, CXCL14, CXCR5, CYBRD1, CYLD, CYP27A1, CYP3A4, CYP3A5, CYP4F12, DAAM2, DACT3, DCN, DDAH2, DDR2, DDX60, DEFB1, DENND2A, DENND5B, DERL3, DES, DGKA, DHDDS, DHRS11, DHRS9, DIXDC1, DNASE1L3, DOCK10, DOCK2, DOK4, DPEP2, DPT, DSC2, DSEL, EBF1, ECRG4, EDN3, EFEMP1, EFHD1, EGLN3, EIF4E3, ELAVL4, EML1, EMP1, EMP3, ENPP2, ENPP3, ENPP6, ENTPD5, ENTPD8, ENTREP1, EPB41L3, EPB41L4B, EPHX2, ERN2, ESPN, ETFDH, ETHE1, ETNK1, EVL, F13A1, FABP1, FABP2, FABP4, FAM107A, FAM107B, FAM3D, FAXDC2, FBLN1, FBLN2, FBXO32, FCER1A, FCMR, FCRL2, FCRL5, FCRLA, FDCSP, FERMT2, FEZ1, FGF13, FGF9, FGL2, FHL1, FLNA, FLNC, FLRT2, FLVCR2, FMN2, FMO5, FNBP1, FOLR2, FOSB, FOXD2, FOXF1, FOXF2, FRMD1, FRMD3, FRZB, FTH1, FUCA1, FXYD1, FXYD3, FXYD6, GABARAPL1, GALR2, GAS7, GBA3, GBP3, GCG, GCNT2, GCNT3, GDPD2, GDPD3, GFRA2, GFRA3, GGT6, GHR, GIMAP1, GIMAP4, GIMAP5, GIMAP7, GIMAP8, GINM1, GLDN, GLI3, GLIPR2, GLTP, GMFG, GNA11, GNAO1, GNG7, GPA33, GPAT3, GPD1L, GPER1, GPM6A, GPM6B, GPNMB, GPR15LG, GPR162, GPR171, GPT, GPX3, GRAMD2B, GREM2, GSN, GSTM2, GSTM3, GSTM5, GUCA2A, GUCA2B, GUCY1A1, GYPC, GZMA, GZMK, H1-2, H2BC5, H3-3B, HAND1, HBA1, HBB, HCLS1, HCST, HDC, HEPACAM2, HHLA2, HIGD1A, HLA-DMB, HLA-DOA, HLA-DPA1, HLA-DQB1, HLA-DRB3, HLA-DRB4, HMGCS2, HMOX1, HOXB13, HOXD1, HSD11B2, HSD17B11, HSD17B2, HSD3B2, HSPA2, HSPB3, HSPB6, HSPB8, HTR4, IGFBP6, IGSF9, IKZF1, IL10RA, IL10RB, INSL5, IQCN, IQGAP2, IRAG2, IRF4, ITGA8, ITGAL, ITGB7, ITM2A, ITM2C, ITPKA, ITPR1, JAM2, JAM3, JAML, JAZF1, JCHAIN, JPH2, KANK2, KAT2B, KCNA5, KCNAB1, KCNH2, KCNIP3, KCNMA1, KCNMB1, KCNN3, KCTD12, KCTD9, KIAA0513, KIF13B, KIF1A, KIR2DL3, KIR2DL4, KIT, KLF4, KLF6, KLF9, KLKB1, KLRB1, KRT12, KRT20, KRT24, KRTAP13-1, KRTAP13-2, LAG3, LAMA1, LARGE1, LDB3, LDHD, LGALS2, LGALS3, LGALS4, LGI4, LHFPL2, LIFR, LIMA1, LIMS2, LITAF, LMO3, LMOD1, LMOD3, LPAR1, LPP, LRCH2, LRRC1, LRRC19, LRRC66, LRRC75A, LRRFIP1, LRRN2, LRRN3, LTB, LTBP4, LTK, LY86, LY9, LYVE1, MACIR, MAF, MALL, MAMDC2, MAOA, MAOB, MAP1B, MAP4K1, MAPK3, MARVELD3, MASP1, MATN2, MB, MCOLN2, MEF2C, MEF2D, MEIS1, MEIS2, MEP1A, MEP1B, MFAP4, MFAP5, MGLL, MGP, MICAL2, MIER1, MIER3, MINDY1, MMP28, MMRN1, MOB3B, MPDZ, MPND, MPPE1, MRGPRF, MROH7, MS4A12, MS4A6A, MS4A7, MS4A8, MSRB3, MT1A, MT1E, MT1F, MT1G, MT1H, MT1M, MT1X, MT2A, MUC17, MUSTN1, MXD1, MXI1, MYH11, MYL9, MYLK, MYO1A, MYO1C, MYOC, MYOM1, MYOT, MZB1, NAAA, NAALADL1, NAT2, NBEA, NCS1, NDN, NDRG2, NEDD4L, NEU4, NEXN, NGB, NHERF1, NHERF4, NIBAN1, NKX2-3, NKX3-2, NLGN1, NNAT, NPTX1, NPY, NPY1R, NR3C2, NR5A2, NRXN3, NSG1, NTSR1, NXPE1, NXPE2, NXPE4, OAF, OGN, OLFM1, OLFML1, OLFML2A, OLFML3, OPN3, OPTN, OTOP2, P2RX1, P2RX4, P2RY8, P3H2, PACSIN2, PAFAH1B1, PAFAH2, PAG1, PALM, PAMR1, PAPLN, PAPSS2, PAQR8, PARM1, PBLD, PCDH19, PCDH20, PCDH7, PCK1, PCOLCE2, PCP4, PDCD4, PDE1A, PDE5A, PDE6A, PDE7B, PDE9A, PDGFD, PDGFRA, PDK4, PDLIM3, PDZD4, PDZK1, PDZRN4, PEG3, PEX26, PGCKA1, PGM1, PGM5, PHLDB1, PHLPP2, PHYKPL, PI16, PID1, PIGR, PIGZ, PIK3CG, PINK1, PIP5K1B, PJA2, PKIB, PLA2G10, PLA2G4C, PLAAT2, PLAAT4, PLAC8, PLAC9, PLAT, PLCD1, PLCD3, PLCE1, PLCG2, PLCL2, PLD1, PLEKHG6, PLEKHO1, PLN, PLP1, PLPP1, PLPP7, PLS1, PLSCR4, PMM1, PMP2, PMP22, PNCK, PNPLA7, PODN, POPDC1, POPDC2, POU2AF1, POU2F2, PPARGC1A, PPP1R14A, PPP1R14D, PPP1R16B, PPP1R3C, PPP2R2B, PPP2R3A, PRDX6, PRICKLE1, PRICKLE2, PRKCB, PRKG2, PROM2, PRPH, PRRT2, PRSS8, PRUNE2, PSG1, PSG11, PSG9, PTCHD1, PTGDR2, PTGDS, PTGER4, PTGIS, PTGS1, PTH1R, PTN, PTP4A1, PTPRCAP, PTPRH, PTPRR, PYY, RAPGEFL1, RASGRP2, RASL12, RASSF2, RASSF6, RAVER2, RBM47, RBPMS, RBPMS2, RCSD1, RDH5, REEP1, REEP2, RELN, REP15, RERG, RERGL, RETREG1, RETSAT, RGL1, RGMA, RGS11, RGS5, RHBDL2, RHOF, RHOU, RIMKLA, RIMS3, RIPK3, RNASE1, RNASE6, RNF150, ROR2, RPL10L, RPRM, RTN4, RUNDC3B, RUNX1T1, SACK1E, SALL2, SCARA3, SCARA5, SCG2, SCGB2A1, SCGN, SCIN, SCN9A, SCNN1A, SCNN1B, SCNN1G, SCRG1, SCUBE2, SDCBP2, SELENBP1, SELENOP, SEMA6A, SEMA6D, SERINC2, SETBP1, SFRP1, SFRP2, SGCA, SGCD, SGCE, SGK1, SGK2, SH3BGRL2, SHD, SI, SIAE, SLAMF7, SLC15A1, SLC16A9, SLC17A4, SLC17A8, SLC1A1, SLC22A17, SLC22A23, SLC22A5, SLC25A20, SLC25A23, SLC25A34, SLC26A2, SLC26A3, SLC30A10, SLC35A3, SLC35G1, SLC36A1, SLC39A5, SLC3A1, SLC41A2, SLC44A4, SLC46A3, SLC4A4, SLC51A, SLC51B, SLC5A8, SLC6A16, SLC6A8, SLC6A9, SLC8A2, SLC9A1, SLC9A2, SLC9A9, SLCO2A1, SLIT2, SLIT3, SLITRK6, SMARCD3, SMIM14, SMPD1, SMPDL3A, SMTN, SMYD1, SNAP25, SNAP91, SNCA, SNRPN, SOBP, SORBS1, SORBS2, SORCS1, SOWAHA, SOX15, SOX8, SPARCL1, SPECC1L, SPEG, SPIB, SPINK5, SPOCK2, SPON1, SPPL2A, SQOR, SRI, SRPX, SSBP2, SSPN, SST, ST3GAL4, ST6GALNAC6, STAB1, STAP1, STAP2, STBD1, STMN2, STOM, STON1, STOX2, STX19, STYK1, SULT1A2, SULT1B1, SUN2, SVIL, SYNC, SYNE3, SYNGR1, SYNJ2BP, SYNM, SYT4, SYTL4, TACR2, TAGLN, TAGLN3, TAX1BP3, TBC1D10C, TBC1D9, TBX10, TCEA3, TCEAL2, TCEAL3, TCF21, TCF4, TCN2, TDP2, TEF, TENT5A, TENT5B, TENT5C, TESK2, TEX11, TFCP2L1, TGFB1I1, TGFBR3, THBS4, TINAG, TIPE3, TLCD4, TLR7, TM6SF2, TMCC3, TMEM100, TMEM119, TMEM140, TMEM171, TMEM35A, TMEM37, TMEM45B, TMEM47, TMEM54, TMEM82, TMIGD1, TMOD1, TMPRSS2, TMT1A, TNFRSF13B, TNFRSF17, TNFSF10, TNFSF12, TOX, TP53I3, TP53INP1, TP53INP2, TPM1, TPM2, TPSB2, TPSG1, TRAF3IP2, TRIM36, TRIM9, TRPM6, TSC22D1, TSC22D3, TSHZ3, TSPAN1, TSPAN18, TSPAN3, TSPAN7, TST, TTLL6, TUBAL3, TUBB2B, TXNIP, UBE2J1, UCHL1, UGDH, UGP2, UGT1A10, UGT2A3, VAPA, VILL, VIP, VIPR1, VIPR2, VPREB3, VPS35L, VSIG2, VWA5A, WAS, WFDC1, WIPF1, WSCD1, XDH, XKR4, ZBED8L, ZBTB16, ZG16, ZNF14, ZNF575, ZNF671, ZNF91, ZSCAN18, ZZEF1
Column: 41598_2021_92720_MOESM2_ESM.xlsx-Sheet1-Unnamed_8

Genes (240): ABCE1, ACLY, ADGRG1, AHCY, ANXA3, ASPM, ATAD2, ATP11A, AURKA, AZGP1, BACE2, BGN, BHLHE40, BUB1B, CANX, CBFB, CCNA2, CCNB1, CCND1, CCND2, CCT2, CCT6A, CD44, CD46, CDC20, CDC25B, CDC6, CDH11, CDH3, CDK1, CDK4, CDKN3, CEL, CEMIP, CENPF, CENPN, CENPU, CEP55, CFB, CKAP2, CKS2, COL10A1, COL11A1, COL1A1, COL1A2, COL4A1, COL5A2, CPNE1, CRIPTO3, CSE1L, CST1, CTPS1, CXCL1, CXCL2, CXCL3, CXCL8, DACH1, DCTD, DDIT4, DDX21, DHCR7, DLGAP5, DNAJC15, DPEP1, DTL, DUSP14, DUSP4, ECT2, EDNRA, EEF1E1, EIF1AX, EIF2S2, EIF3B, ENO1, EPB41L2, EREG, FABP6, FANCI, FAP, FASN, FEN1, FOXM1, GDF15, GGCT, GINS1, GPSM2, GTF2IRD1, GTF3A, GTPBP4, HACD3, HEATR1, HILPDA, HMGB1, HS2ST1, HSP90AB1, HSPD1, HSPH1, IARS1, IFITM1, IFITM2, IFITM3, INHBA, IPO5, IPO7, KIF4A, KLK10, KPNA2, KRT23, KRT6B, LAPTM4B, LGR5, LOXL2, LSM5, LY6G6F, MAD2L1, MCM2, MCM3, MCM4, MCM6, MCM7, ME1, MELK, MEST, MET, MIF, MKI67, MMP1, MMP11, MMP12, MMP3, MMP7, MORC4, MRGBP, MRPS12, MRPS17, MSH5, MSH6, MSLN, MTHFD2, MYC, NCAPG2, NEBL, NEK2, NELFCD, NFE2L3, NME1, NONO, NPM1, NT5DC2, NUFIP1, NUP58, NUSAP1, OSBPL3, PAICS, PBK, PEDS1, PFDN4, PHLDA1, PLAAT3, PLAU, PLCB4, PLS3, PMAIP1, PMEPA1, PNO1, POLR1D, PPAT, PPM1H, PRC1, PRDX4, PRKDC, PRMT1, PSAT1, PTTG1, PUS7, RANBP1, REG1A, REG1B, RFC3, RNF43, RPN2, RPP40, RRM2, RTEL1, S100A11, S100A2, S100P, SCD, SERPINB5, SERPINE2, SETSIP, SFRP4, SHMT2, SLC12A2, SLC25A32, SLC35F6, SLC7A1, SLC7A11, SLC7A5, SLCO4A1, SMARCC1, SMC2, SMYD3, SORD, SOX4, SOX9, SPP1, SQLE, SRPX2, STC1, SULF1, SYNCRIP, TACSTD2, TCFL5, TEAD4, TESC, TFDP1, TGFBI, THBS2, TIMP1, TKT, TM4SF1, TM9SF4, TMEM97, TOMM34, TOP2A, TPX2, TRIM27, TRIM29, TRIP13, TTK, UBE2C, UBE2S, UCHL3, UTP14A, VARS1, VCAN, VEGFA, VSNL1, XPOT
Column: 41598_2021_92720_MOESM2_ESM.xlsx-Sheet2-Unnamed_3

Genes (329): A1CF, ABCA5, ABCA8, ABCB1, ABCB4, ABCG2, ABHD3, ACAA2, ACACB, ACADS, ACAT1, ACOX1, ACTG2, ADAM28, ADAMDEC1, ADCY9, ADH1B, ADH1C, ADTRP, AHCYL2, AKAP7, AKR1B10, ALDH1A1, ALPI, ANK2, ANK3, ANKRD40CL, ANPEP, AOC1, APOBEC3B, APOBR, APPL2, AQP8, ARHGAP44, ARL14, ASPA, ATP2A3, ATP8A1, BCHE, BCL2, BEST2, BHLHE41, BMP2, BTBD3, BTNL8, C1orf115, C7, CA1, CA12, CA2, CA4, CA7, CACNB2, CASP7, CAV1, CCDC68, CCDC69, CCL19, CCL5, CD177, CD19, CD37, CD48, CD52, CDA, CDHR1, CDHR2, CDHR5, CEACAM1, CEACAM7, CES3, CFD, CHGA, CHP2, CHRDL1, CITED2, CKB, CLCA1, CLCA4, CLDN8, CLIC5, CLMN, CLU, CNN1, CPM, CPT1A, CR2, CRYAB, CWH43, CXCL12, CXCL13, DEFB1, DHRS11, DHRS9, DNASE1L3, DPT, ECI2, EDN3, EGLN3, EMP1, ENDOD1, ENPP2, ENTPD5, EPB41L3, EPB41L4B, EPHX2, ETFDH, ETHE1, EXOSC7, FABP1, FABP4, FAM107A, FAM47E-STBD1, FCGBP, FCMR, FGFR2, FGFR3, FGL2, FHL1, FMO5, FNBP1, FOSB, FOXF2, FRZB, FTH1, FUCA1, FXYD3, GALNT12, GBA3, GCG, GCNT3, GHR, GLYR1, GNA11, GPA33, GPD1L, GPM6B, GPX3, GRAMD2B, GREM2, GSN, GUCA2A, GUCA2B, GZMA, H1-2, HBA2, HBB, HCLS1, HHLA2, HIGD1A, HMGCS2, HPGD, HSD11B2, HSD17B11, HSD17B2, HSD3B2, HSPA2, IGH, IGK, IL10RB, IL1R2, IL6R, IQGAP2, IRAG2, ITM2A, ITM2C, JCHAIN, KAT2B, KCNMA1, KIT, KLF4, KRT20, LGALS2, LMOD1, LOC100652777, LPAR1, LRRC19, LRRN2, MAB21L2, MALL, MAOA, MEF2C, MEP1A, MEP1B, MGLL, MGP, MS4A1, MS4A12, MT1E, MT1F, MT1G, MT1H, MT1HL1, MT1M, MT1X, MT2A, MUC2, MUC4, MXI1, MYH11, MYLK, MYO15B, MYO1A, NAAA, NAALADL1, NAT1, NEDD4L, NHERF4, NIBAN1, NR1H4, NR3C1, NR3C2, NR5A2, NTRK2, NXPE4, OPN3, OSBPL1A, P2RX4, P2RY14, PADI2, PAPSS2, PARM1, PBLD, PCK1, PDE8A, PDE9A, PGCKA1, PGM1, PHLPP2, PID1, PIGZ, PIP5K1B, PLAAT4, PLAC8, PLCE1, PLCL2, PLN, PLPP1, PLSCR4, POU2AF1, PPP1R14D, PRDX6, PRKACB, PRKCB, PRUNE2, PTGER4, PTGS1, PTP4A1, PTPRC, PTPRH, PTPRR, PYY, RAB27A, RCAN2, RETREG1, RETSAT, RGS2, RIOK3, RNF125, SATB2, SCNN1B, SECTM1, SELENBP1, SELENOP, SEMA6A, SFRP1, SGK1, SGK2, SI, SLC17A4, SLC1A1, SLC20A1, SLC22A5, SLC25A20, SLC26A2, SLC26A3, SLC30A10, SLC35D1, SLC36A1, SLC3A1, SLC4A4, SLCO2A1, SMPD1, SMPDL3A, SORBS1, SPARCL1, SPIB, SPINK5, SQOR, SRI, SRPX, SST, STAP2, STMN2, STYK1, SULT1A1, SULT1A2, SULT1B1, SYNE3, SYNM, TARP, TBC1D9, TDP2, TJP3, TLR3, TMPRSS2, TMT1A, TNFRSF17, TNFSF10, TNS1, TNXB, TP53I3, TRANK1, TRPM6, TSPAN1, TSPAN7, TST, TUBAL3, UGDH, UGP2, UGT1A1, UGT1A3, UGT2B15, UGT2B17, VILL, VIPR1, ZG16, ZSCAN18, ZZEF1
Column: 41598_2021_92720_MOESM2_ESM.xlsx-Sheet2-Unnamed_8

Genes (342): ACSL1, ADAM12, ADAMTS12, ADAMTS2, AJUBA, ANLN, ANOS1, ANXA3, AP1S3, APOL1, AQP9, ARG2, ARSJ, ATAD2, AUNIP, AURKA, AZGP1, BACE2, BAMBI, BCL2A1, BGN, BICD1, BIRC5, BLACAT1, BMAL2, BMP7, BRCA2, BUB1, C2CD4A, C4BPB, C5orf46, CA9, CADPS, CBX2, CCL3L3, CCL4, CCN4, CCNA2, CCNB1, CCNO, CD274, CD44, CD55, CDC25B, CDC45, CDC6, CDCA2, CDCA5, CDH3, CDK1, CDK6, CDKN2A, CELSR1, CEMIP, CEP55, CFB, CFI, CGREF1, CHEK1, CHI3L1, CLDN1, CLDN2, CLEC5A, COL10A1, COL11A1, COL12A1, COL1A1, COL1A2, COL4A1, COL5A2, COL8A1, COMP, CSE1L, CTHRC1, CTLA4, CTPS1, CXCL1, CXCL10, CXCL11, CXCL2, CXCL3, CXCL5, CXCL6, CXCL8, CXCL9, CYP4X1, DDIAS, DDIT4, DGAT2, DHRS2, DLGAP5, DNAJC10, DPEP1, DTL, DUOX2, DUSP14, DUSP4, E2F7, ECT2, EDAR, EGFL6, EIF5A2, ENC1, ENO1, EPHX4, ERO1A, ETV7, EVA1A, EXO1, F12, F2RL2, FABP6, FANCI, FAP, FCGR3B, FFAR2, FOXM1, FOXQ1, FPR1, FPR2, FRMD5, FSCN1, FXYD5, G0S2, GAD1, GALNT6, GBP5, GDF15, GLS2, GNA15, GPR84, GPT2, GRAMD2A, GRHL1, GTSE1, GZMB, HCAR3, HECW2, HELLS, HILPDA, HOMER1, HS6ST2, HSPA4L, HSPA6, IBSP, IDO1, IFI6, IFNG, IL11, IL13RA2, IL1A, IL1B, IL1RN, IL24, INHBA, INSIG1, JPH1, KCNJ15, KDELR3, KIF14, KIF18A, KIF20A, KIF23, KIF26B, KIF2C, KLK10, KLK11, KLK6, KLK7, KNL1, KRT23, KRT6B, KRT7, KRT80, LAMP3, LCN2, LEF1, LEMD1, LGR5, LIPG, LOXL2, LPCAT1, LRP8, LRRC8E, MAD2L1, MAP3K20, MATCAP2, MCEMP1, MCM10, MELTF, MET, MFAP2, MKI67, MME, MMP1, MMP10, MMP12, MMP3, MMP7, MMP9, MND1, MOCOS, MORC4, MSI2, MSLN, MSX1, MSX2, MTHFD2, MYEOV, NCAPG, NDUFC2-KCTD14, NEBL, NEK2, NFE2L3, NME1, NOLC1, NOX4, NPM1, NUF2, OAS2, OAS3, OLFML2B, OLR1, OSBPL3, OSM, PCDH17, PCSK9, PDE10A, PDPN, PDZK1IP1, PF4, PHF19, PHLDA1, PI3, PIWIL1, PLA1A, PLAU, PLEKHS1, PLPP4, PMAIP1, PMEPA1, POLR3G, POP1, PPAT, PPM1H, PPP2R2C, PRC1, PROK2, PRR7, PRRX1, PSAT1, PTGS2, RAD54B, RASSF10, REG1A, REG1B, REG4, RFC3, RGS16, RIPK2, RNASEH2A, RNF183, RPL22L1, RRM2, S100A11, S100A2, S100P, SACK1D, SCD, SDR16C5, SEMG1, SERPINA1, SERPINB2, SERPINB5, SERPINE1, SFRP4, SFTA2, SHCBP1, SHISA2, SHMT2, SIM2, SLC11A1, SLC28A3, SLC2A14, SLC2A3, SLC35F6, SLC4A11, SLC6A14, SLC6A6, SLC7A11, SLC7A5, SLC9A7, SLCO4A1, SMKR1, SORD, SOX9, SP5, SPP1, SQLE, SRPX2, STAT1, STC1, STC2, SULF1, TACSTD2, TAF1A, TCN1, TEAD4, TESC, TFAP2A, TFR2, TGFBI, THBS2, THY1, TIMP1, TMEM158, TMPRSS3, TNFAIP6, TNFRSF11B, TNFRSF12A, TNFSF15, TNFSF9, TNNT1, TNS4, TPX2, TREM1, TRIB3, TRIM29, TRIM7, TRIP13, TWIST1, UBD, UBE2C, UBE2S, UHRF1, ULBP2, USP18, VSNL1, WARS1, WDR4, WDR54, WNT2
Column: 41598_2021_92720_MOESM2_ESM.xlsx-Sheet3-Unnamed_3

Genes (420): A1CF, ABAT, ABCA5, ABCA6, ABCA8, ABCB1, ABCB4, ABCG2, ABI3BP, ACACB, ACOX1, ACVR1C, ADAMDEC1, ADGRL3, ADH1A, ADH1B, ADH1C, ADORA3, ADTRP, AFF3, AHCYL2, AKAP19, AKR1B10, AKR1C1, AKR1C3, ALKAL2, AMPD1, ANGPTL1, ANK2, ANK3, ANKRD40CL, ANO5, ANPEP, AOC1, APPL2, AQP8, ARHGAP44, ARL14, ASB2, ASPA, ATP1A2, ATP6V0D2, BBIP1, BCAS1, BCHE, BCL2, BDH2, BEST2, BEST4, BEX2, BEX4, BMP5, BRINP3, BTNL8, C16orf89, C1QTNF7, C1orf115, C1orf210, C7, CA1, CA2, CA4, CA7, CAMK2N1, CAPN13, CAVIN2, CCL23, CCL28, CCR10, CD163L1, CD177, CD36, CDH19, CDHR2, CDHR5, CDKN2B, CEACAM1, CEACAM7, CES2, CES3, CFD, CGN, CHGA, CHGB, CHODL, CHP2, CHRDL1, CHRNA3, CKB, CLCA4, CLDN23, CLDN8, CLEC10A, CLIC5, CLMN, CLSTN2, CNNM2, CNR1, CNTN1, CNTN3, CNTN4, COL14A1, COL4A5, COL4A6, COLEC12, CP, CPED1, CPM, CPNE8, CR2, CWH43, CXCL12, CXCL14, CYCS, DCLK1, DEFB1, DENND2A, DHRS11, DHRS9, DNAI4, DNASE1L3, DPP10, ECI2, ECRG4, EDIL3, EDN3, EDNRB, EFHC2, ENPP3, ENPP6, ENTPD5, ENTREP2, EPB41L3, EPB41L4B, EPHA7, EPHX2, ERLN, ETFDH, EXOSC7, EYA2, F13A1, FABP4, FAM13C, FBLN1, FCER1A, FGF13, FHL1, FKBP1B, FMO4, FMO5, FOLR2, FOXF2, FUCA1, FXYD3, GATM, GBA3, GCG, GCNT2, GDPD3, GFRA1, GGTA1, GHR, GPAT3, GPM6B, GPR15LG, GPR34, GPX3, GREM2, GSTA1, GUCA2A, GUCA2B, H2BC5, H3C6, HAPLN1, HDAC9, HHIP, HHLA2, HIGD1A, HMGCS2, HPGD, HPGDS, HRCT1, HSD11B2, HSD17B2, HSD3B2, HSPB3, HTR4, IGF1, IGH, IGLL5, IL6R, IRAG2, ISX, ITGA8, ITIH5, ITM2A, JAM2, JCHAIN, KCNIP4, KLF4, KLHL34, KRT24, LAMA1, LDHD, LEPROT, LGALS2, LGI1, LIFR, LOC100652777, LPAR1, LRRC19, LRRC31, LRRC66, LRRN3, LYPD8, LYVE1, MAF, MAGI2, MAMDC2, MAOA, MB, MEF2C, MEP1A, MEP1B, MFAP4, MFAP5, MIER3, MMP28, MMRN1, MOGAT2, MPEG1, MS4A12, MT1F, MT1M, MXI1, MYH11, MYO1A, MYOC, MYOT, NAAA, NAP1L2, NAT2, NCAM1, NEDD4L, NEGR1, NEUROD1, NEXMIF, NFASC, NKX2-3, NLGN4X, NOVA1, NPY1R, NR1H4, NR3C2, NR5A2, NRXN1, NXPE1, NXPE4, OGN, OMD, OPN3, OTC, P2RY1, P2RY12, P2RY14, PADI2, PAQR5, PBLD, PCDH19, PCK1, PCOLCE2, PDE3A, PDE5A, PDE6A, PDE7B, PDE9A, PDGFD, PDK4, PHLPP2, PIGR, PIGZ, PKIB, PLAC9, PLCE1, PLCG2, PLP1, PLPP1, PNLIPRP2, POU2AF1, PPID, PPP1R14A, PPP1R14D, PPP2R3A, PRAP1, PRIMA1, PRKACB, PTGDR, PTN, PTPRH, PTPRR, PYY, RBM24, RBMS3, RCAN2, RERGL, RGS13, RHOU, RMDN2, RPS6KA6, RSPO2, RUNDC3B, SAMD13, SCARA5, SCG2, SCGB2A1, SCGN, SCIN, SCN3A, SCN4B, SCN7A, SCN9A, SCNN1B, SCUBE2, SELENBP1, SELENOP, SEMA6A, SEMA6D, SETBP1, SFRP1, SGK2, SHISA3, SI, SLC13A2, SLC16A9, SLC17A4, SLC22A23, SLC22A5, SLC23A1, SLC23A3, SLC25A20, SLC25A34, SLC26A2, SLC26A3, SLC30A10, SLC38A4, SLC39A5, SLC3A1, SLC4A4, SLC51A, SLC51B, SMIM14, SMPDL3A, SORBS2, SORCS1, SOSTDC1, SOWAHA, SPIB, SPINK2, SPMIP4, SRI, SST, STIMATE-MUSTN1, STMN2, STOX2, SULT1A1, SULT1A2, SULT1A4, SULT1B1, SVOPL, SYNPO2, TCEA3, TCF21, TEX11, TFCP2L1, THRB, TINAG, TINCR, TLCD4, TLR7, TMCC3, TMEFF2, TMEM100, TMEM171, TMEM220, TMEM255A, TMEM35A, TMEM37, TMEM72, TMT1A, TNFRSF17, TNXB, TP53INP2, TPH1, TRHDE, TRIM36, TRPM6, TSPAN7, TTC22, TTC28, TUBAL3, UGT1A1, UGT1A3, UGT2A3, UNC5C, USP2, VIP, VLDLR, VSIG2, VSTM2A, VWA5A, WNT2B, XDH, XKR4, ZFP3, ZG16, ZNF304, ZNF415, ZNF536, ZNF575, ZSCAN18
Column: 41598_2021_92720_MOESM2_ESM.xlsx-Sheet3-Unnamed_8

Genes (72): ANXA3, ATAD2, AURKA, AZGP1, BACE2, CCNA2, CCNB1, CDC25B, CDH3, CDK1, CEMIP, CEP55, CFB, COL11A1, COL1A1, CSE1L, CTPS1, CXCL1, CXCL2, CXCL8, DDIT4, DLGAP5, DPEP1, DTL, DUSP4, FABP6, FANCI, FAP, FOXM1, GDF15, HILPDA, KRT6B, MAD2L1, MET, MMP1, MMP12, MMP3, MMP7, MORC4, MTHFD2, NEBL, NFE2L3, NME1, PHLDA1, PLAU, PPAT, PRC1, PSAT1, REG1A, REG1B, RFC3, S100A11, S100P, SCD, SERPINB5, SHMT2, SLC7A5, SLCO4A1, SOX9, SPP1, SQLE, SRPX2, STC1, SULF1, TEAD4, TESC, TGFBI, THBS2, TIMP1, TPX2, TRIP13, VSNL1
Column: 41598_2021_92720_MOESM2_ESM.xlsx-Sheet4-Common_up-regulated_DEGs

Genes (65): AURKA, BACE2, BCAR1, BMI1, CBX2, CBX4, CBX7, CBX8, CCNA2, CCNB1, CD74, CDC20, CDK1, CEP55, CFTR, COL1A1, CSE1L, CTPS1, DDIT4, DPEP1, DUSP4, ESM1, F2RL1, FANCI, FOXM1, FOXP1, HMGB1, HTT, IL17RA, KLF4, KRT6B, LPL, LRP1, MAD2L1, MAD2L1BP, MAP2K5, MET, MIF, MYD88, NEBL, NME1, PAK1, PCGF1, PCGF2, PCGF3, PCGF5, PCGF6, PHC1, PHC2, PHLDA1, PTPN1, RAC1, RFC3, RING1, RNF2, RYBP, S100P, SCD, SERPINB5, SHMT2, TEAD4, TLR4, TPX2, TRIP13, VSNL1
Column: 41598_2021_92720_MOESM2_ESM.xlsx-Sheet5-High_connectivity_degree_genes

Genes (29): AURKA, BACE2, CCNA2, CCNB1, CDK1, CEP55, COL1A1, CSE1L, CTPS1, DDIT4, DPEP1, DUSP4, FANCI, FOXM1, KRT6B, MAD2L1, MET, NEBL, NME1, PHLDA1, RFC3, S100P, SCD, SERPINB5, SHMT2, TEAD4, TPX2, TRIP13, VSNL1
Column: 41598_2021_92720_MOESM2_ESM.xlsx-Sheet5-Hub_genes

Paper: PMC8249407
